Paper: PMC11611111
Source: Rummagene, which extracts columns of genes from supplementary tables. Genes are given as human symbols even where the study used another organism, and not in the table's order.

Column: pone.0310303.s012.xlsx-Myelinating-Table_S4_Differentially_expressed_genes_in_mouse_lemur_myelinating_glia
Genes (47): PLEKHB1 NFASC EFHD1 PSCA NCMAP AURKB MLIP ATP1B3 ARHGAP19 SPP1 CNTF MIA AMD1 CAV2 NR4A2 POU3F1 SPARC PLLP SGK1 DRP2 FTH1 TMEM98 CDKN1C FGF1 ENPP2 S100B NEK1 BCAS1 UGT8 SNCA GASK1B PRX QKI CAV1 AHNAK CLDN19 ECSCR NDRG1 PTPDC1 SHTN1 SECISBP2L PMP22 CRIP1 CDKN1B FILIP1 MPZ TAX1BP3

Column: pone.0310303.s012.xlsx-NonMyelinating-S4_Table_Differentially_expressed_genes_in_mouse_lemur_non-myelinating_glia
Genes (44): ALCAM PRNP PCDH20 SCN7A MARCKS ABCA10 CST3 TXNIP RARRES2 NNAT APP ANXA1 COL1A2 ABCA8 ACTB ARPC1A SOD3 GSTM3 AQP1 TMEM176B B2M IGFBP4 CDC42EP5 CD59 LGALS3 APOE HTRA1 TMEM176A FTL NRXN1 CTSB NUPR1 RBM3 TMSB10 OLFML3 MGST3 ARPC1B EMP3 VIM MFGE8 NCAM1 HSPA2 GFRA3 RNASE1

Column: pone.0310303.s015.xlsx-Table_S7_MG-S7_Table_Differentially_expressed_myelinating_glial_MG_cell_genes_in_integrated_dataset
Genes (48): MAG SMTN DRP2 SNCG NDRG1 UGT8 PSCA CUEDC2 AURKB AMD1 NR4A2 FA2H CAV1 PLEKHA4 FILIP1 CDKN1C KRAS SNCA PELI2 GATM GJB1 CNTF PMP22 EFHD1 PRX DUSP15 CNP CDKN1B PLEKHB1 FXYD6 EGFL8 SECISBP2L FAM178B MPZ SGK1 BCAS1 MAPK8IP1 PLLP EMID1 MAL TOB1 ATP1B3 CSRP2 NEK1 SLC27A6 GADD45B EGR2 CLDN19

Column: pone.0310303.s015.xlsx-Table_S7_MG-Unnamed_1
Genes (47): AURKB NEK1 AMD1 EFHD1 CDKN1C CDKN1B GJB1 SMTN SNCA PELI2 GADD45B KRAS SGK1 PRX DRP2 GATM PLEKHB1 CAV1 UGT8 SLC27A6 CSRP2 MAL PLLP SECISBP2L FAM178B TOB1 CUEDC2 SNCG NDRG1 NR4A2 CNP FILIP1 PSCA EGFL8 PMP22 CNTF CLDN19 FA2H FXYD6 PLEKHA4 EMID1 EGR2 MAPK8IP1 MAG BCAS1 MPZ ATP1B3

Column: pone.0310303.s016.xlsx-NMG-S8_Table_Differentially_expressed_non-myelinating_glial_NMG_cell_genes_in_integrated_dataset; pone.0310303.s016.xlsx-NMG-Unnamed_1
Genes (11): TIMP1 ANXA1 IGFBP7 LGALS3 RARRES2 PRSS23 SOSTDC1 RNASE1 GFRA3 SCN7A COL3A1

Column: pone.0310303.s017.xlsx-TG-S9_Table_Differentially_expressed_terminal_glial_TG_cell_genes_in_integrated_dataset
Genes (31): KANK4 HSPD1 GPC3 DBNDD2 MATN4 SERPINH1 FIBIN ARL6IP1 TINAGL1 G0S2 PPM1H KCNN4 PLA2G7 CPM BPGM HTRA1 POU3F1 TNFAIP6 TM4SF1 ACSBG1 NTRK2 POSTN FZD1 ETV1 DNAJA1 BCHE MEST ADAMTS1 HSPE1 MAMDC2 HSD17B11

Column: pone.0310303.s017.xlsx-TG-Unnamed_1
Genes (28): ETV1 BPGM TNFAIP6 CPM KANK4 KCNN4 DBNDD2 SERPINH1 PPM1H G0S2 FZD1 MATN4 POU3F1 ACSBG1 DNAJA1 ARL6IP1 HSPE1 HSPD1 BCHE PLA2G7 HTRA1 MEST TM4SF1 GPC3 ADAMTS1 MAMDC2 TINAGL1 FIBIN

Column: pone.0310303.s018.xlsx-NMG_TG-S10_Table_Differentially_expressed_non-myelinating_glial_NMG_cell_genes_in_integrated_dataset_including_TG
Genes (147): EMP1 APOE TM4SF1 TPPP3 SEMA3C GSTM3 RHOJ FOXP1 NCAM1 LGALS3 ARHGEF26 NRN1 G0S2 BGN CSPG4 ALCAM SDC2 RARRES2 BCHE OLFML3 KLK8 LGMN PTPRZ1 COL3A1 ABCA8 COTL1 SEMA3E CST3 AKAP13 PELO DBNDD2 SMPDL3A CTSO ETS1 TNFRSF1A IL6ST CCND1 LMO4 NEDD4 FABP7 STK32A TSPAN7 IQGAP1 CEBPD SDCBP LHFPL2 TSPO MEF2C ZFP36L1 NGFR ACSBG1 DDAH2 MATN4 SUMO3 SERPING1 CD44 EMP3 ENG COL6A1 ENTPD2 FGL2 STARD13 GPNMB PRDX4 FBXO7 ARID5A RELA TXNIP GPC3 ANGPTL2 BPGM ATP1B2 SLITRK6 SLC43A3 MAPRE2 PTN SPARCL1 GPSM2 PRNP SHISA5 CALD1 PSMB8 NID2 FKBP10 NRXN1 CDC42EP5 MARCKS TINAGL1 CDKN2C SPRY2 SORBS2 PLSCR4 LAPTM4B ABI3BP LBH FIBIN SCN7A CHL1 CADM1 KCNN4 ADAM23 AGPAT4 FABP5 COL16A1 GFRA2 TBC1D10A ADAMTS1 IGFBP7 CDH2 CADM2 SLC35F1 ARL6IP1 PMEPA1 C1orf21 PDGFA FZD1 POSTN CREB5 GFRA3 LGALS3BP CNN2 RASGEF1C CDH19 VCL KDELR1 SSBP4 HTRA1 MATN2 PDLIM1 ANTXR2 SFRP1 TGFB1I1 SOD3 PDE4B PLCE1 FKBP7 DUSP6 RND3 APOD IGFBP4 PRIMA1 PLA2G7 IQGAP2 RXRG ASPH NINJ1 AEBP1

Column: pone.0310303.s018.xlsx-NMG_TG-Unnamed_1
Genes (143): SHISA5 SCN7A TGFB1I1 MAPRE2 TSPO GPNMB SORBS2 ANTXR2 CEBPD NRN1 IGFBP4 GPSM2 PDLIM1 ASPH SSBP4 STK32A ARL6IP1 PRDX4 SDC2 GFRA3 ENG AGPAT4 SLITRK6 ENTPD2 SEMA3E PLSCR4 RELA LGMN SPRY2 BGN FGL2 TNFRSF1A FZD1 SMPDL3A CNN2 OLFML3 DDAH2 TM4SF1 NID2 CTSO ANGPTL2 AEBP1 LGALS3BP SLC35F1 FOXP1 KDELR1 SDCBP SFRP1 G0S2 CST3 MEF2C FKBP7 MATN2 FIBIN FBXO7 RXRG GFRA2 LBH CDKN2C MATN4 FABP5 PLA2G7 MARCKS TINAGL1 SLC43A3 SPARCL1 NEDD4 ACSBG1 ADAM23 RARRES2 CALD1 PMEPA1 CADM2 FKBP10 EMP3 NGFR CDC42EP5 TPPP3 CDH2 SUMO3 LAPTM4B PLCE1 ARHGEF26 ADAMTS1 CSPG4 ATP1B2 STARD13 TXNIP VCL DBNDD2 LHFPL2 RHOJ PDE4B NCAM1 ARID5A AKAP13 GPC3 PRIMA1 GSTM3 PELO PDGFA ETS1 EMP1 HTRA1 KCNN4 COL3A1 ALCAM TBC1D10A SEMA3C CCND1 LGALS3 IQGAP2 COL16A1 PTPRZ1 TSPAN7 IGFBP7 LMO4 CDH19 COTL1 IL6ST BCHE FABP7 PRNP ABCA8 SOD3 CADM1 CD44 IQGAP1 ZFP36L1 COL6A1 PSMB8 NINJ1 RASGEF1C SERPING1 RND3 ABI3BP DUSP6 NRXN1 APOE APOD BPGM PTN KLK8
